Gene lists read by software from the paper's tables and supplementary files (Rummagene). Names were converted to human gene symbols, whatever the organism studied; row order is not kept.

Genes (30): MS4A4A, FLNA, LDHB, IRF1, EMILIN2, PAGR1, CNDP2, DNAJB1, COL1A1, SKIC8, PCBP1, HPS4, UBE2L6, APBA3, LOXL1, MFAP4, FBN1, CEBPA, RELB, COL1A2, ZFTRAF1, HLA-DRB1, PSMB4, FBLN5, BMP1, SLIT3, EMILIN1, FBLN2, SAFB2, RCN3
Column: 18_2025_Article_5679.nxml-Table_1-Gene_symbol

Paper: PMC11977064
